Source: Rummagene, which extracts columns of genes from supplementary tables. Genes are given as human symbols even where the study used another organism, and not in the table's order.

Genes (84): COPB1, RBP1, HDLBP, NNT, GLUD1, FUS, RPL22, TUBA4A, RPL11, FH, HSD17B10, H3-5, ETFB, ACO2, ATP5F1A, SUCLG2, THBS1, PSMB4, STARD10, RPS13, RDX, ATP5PO, MTHFD1, SLC25A13, SRSF1, RPS18, PRDX3, UQCR11, DDOST, ALDH7A1, RPS14, CCT3, GRP, PHB2, PTMS, TST, RPL23A, DSTN, MDH2, PSMD1, HSPD1, NQO1, PSMA2, ALDH2, HSPE1, H2AC20, RPL9, RPS16, MACROH2A1, CSAD, ALDH3B1, IDH2, RPS19, RPL7, RPS9, PAH, PCCA, RPL17, RPL37A, ALDH8A1, TMED9, BDH1, ALDH9A1, SPTAN1, RPS23, ASB6, RPL31, RIDA, CHI3L1, RPLP0, HSPA9, RPL28, APP, NDNF, PHB1, PRRC1, DECR1, RPS4X, CLU, APOE, PGRMC1, TUBB2A, RPL4, GK
Column: 40104_2025_1338_MOESM3_ESM.xlsx-DEPs_in_Mild-HS_vs_No-HS-Unnamed_2

Genes (118): RPL7, BAZ1A, HSP90B1, FAH, PRDX6, RPL31, GCLC, PGRMC1, RPS18, FABP4, RPS6, FAU, ALDH9A1, HSPD1, AHCY, KATNAL2, RPL17, RPS4X, LRRC59, MDH2, RIDA, PGLYRP1, RPL4, RPL26, COX5A, GK, MTHFD1, RPS25, RPL28, PRDX3, RPS11, NQO1, RPL11, ATP5F1B, PRDX1, ACO2, CPS1, RPL23A, CISD1, RPL22, RPL9, THBS1, RPLP0, ALDH1A1, NDNF, CCT6A, ETFB, COXFA4, PAPPA2, IQGAP2, ASS1, SDC4, RPS9, H6PD, RPS19, RPS8, GRP, DHCR24, SQOR, RDX, PHB1, RPL7A, PHB2, CLU, RPS2, ANGPTL4, PSMB4, RPL27, CTSC, SSR4, DDOST, CFD, SPP1, RPS14, CNPY2, P4HB, UQCR11, HSPE1, RPS23, ISOC1, PTMS, APOE, PSMA2, LTF, ALDH7A1, DPYD, HSPA9, ATP5F1A, FUS, GOT2, CHI3L1, TMED2, TUFM, ALDH3B1, CAT, HSPB1, S100A12, BPIFB1, CCT3, SAA1, DSTN, ADK, RPS16, FH, RPS7, SLC25A5, ANXA6, ACAA1, RPSA, ALDH2, RPS3, AK2, CSAD, RPL18, SLPI, SSR1, PCBD1, ALDH6A1
Column: 40104_2025_1338_MOESM3_ESM.xlsx-DEPs_in_Mod-HS_vs_No-HS-Unnamed_2

Paper: PMC12896087
